Paper: PMC8240953
Gene lists read by software from the paper's tables and supplementary files (Rummagene). Names were converted to human gene symbols, whatever the organism studied; row order is not kept.

Column: TID-19-56.nxml--UniProt_ID_HUMAN
Caption: (p<0.05) altered in smokers and non-smokers after smoking Cig 1 and sham smoking, respectively (**Table 1**)  List of proteins significantly altered in saliva of smokers or non-smokers after smoking and sham smoking, respectively, following iTRAQ analysis. The ratios of after/before in smokers and non-smokers are depicted along with the p-values and number of peptides for Cig 1 and Cig 2. P-Values were also significant based on q values († q<0.05; †† q<0.001). Proteins highlighted in grey are higher in smokers after smoking Cig 1 and Cig 2 compared to that in non-smokers after sham smoking Cig 1 and Cig 2pA1ATA2ML1ACBPALBUALDOAAMY1ANXA6APOA1APOA2APOA4B2MGBPIA2BPIB1CAH1CAH6CATDCATFCOPG2COTL1CRYAACUTACYTADAG1DMBT1DSG1EST1EZRIFABP5FCGBPFIBAGRP78GSTO1HBAIL36GK1C13K1C14K1C16K22OKPYMMUC5BNGALNQO1OLFM4PRDX4PRTN3PTGR1QSOX1RAB5CS10A7SAPSODESPB3STATTCO1TGM3TPM3TRFETRFLVAT1ZG16B
Genes (35): APOA2 GSTO1 FABP5 DSG1 QSOX1 NQO1 RAB5C CYP21A2 CRYAA IL36G CUTA LCN2 OLFM4 APOA1 COPG2 ZG16B SCN2A A2ML1 MUC5B PTGR1 TPM3 PRTN3 PRDX4 ALDOA APOA4 TGM3 VAT1 SERPINA1 FCGBP ANXA6 DAG1 HSPA5 SOAT1 DMBT1 COTL1
